Paper: PMC7666730
Source: Rummagene, which extracts columns of genes from supplementary tables. Genes are given as human symbols even where the study used another organism, and not in the table's order.

Column: CAM4-9-8662.nxml--Gene
Caption: Table 1. The expression of the resulting 81 genes were measured using NanoString on 7**2**  Discovery and Validation of genes associated with survivalHRAURKAAURKBBIRC5CCNE1MKI67MMP9PLOD2SAA1TOP2A
Genes (10): AURKA AURKB BIRC5 CCNE1 HR MKI67 MMP9 PLOD2 SAA1 TOP2A

Column: CAM4-9-8662-s001.docx-1-GeneSymbol
Caption: relevance (n = 29 genes, e.g. known function in ccRCC or other cancers) (Table **S2**)  Table S1‐S2  Click here for additional data file
Genes (81): ABCC1 ABCG2 ALOX5 AMD1 ANXA2 APC AR ASPSCR1 AURKA AURKB AXL BCL2 BHMT BIRC5 BRAF BTG3 C3 CCND1 CCNE1 CD151 CDH1 CDKN2A CDKN2B CEP290 CORO6 CTDSPL CXCR4 CYBA ENO2 ESR1 ETS1 FAM107A FNIP2 FTL FZD4 GAPDH GNL3 HDAC1 HLF HPX HSPB1 IGF1R ITGA6 JAG1 JAK1 JUP KDR KLF4 MANF MKI67 MMP3 MMP9 MPZL2 MSTO1 MYCN MYO6 PLOD2 PPIA PRDX6 RAD23B RAPGEF5 ROR1 RPL13A SAA1 SLC22A2 SLC5A8 SLC6A3 SMAD4 SOCS3 SOD2 SPINK1 SPRY1 TEK TFAP2A TGFBR3 TGM2 THRB TOP2A TPPP UBE2S WASF2
